Paper: PMC10849466
Gene lists read by software from the paper's tables and supplementary files (Rummagene). Names were converted to human gene symbols, whatever the organism studied; row order is not kept.

Column: media-1.xlsx-Robust_to_cell_type-gene
Genes (201): GNG4 ERO1B RAB3GAP2 RGL1 LRRN2 RPRD2 NMNAT2 SMYD3 NSL1 PIP5K1A ARID4B CNTN5 GPR161 LAMC1 GREM2 DNAH14 ACP6 ATP1A2 DCAF6 ACBD6 ACBD3 KIF21B CDC42SE1 ASH1L RGS6 PPP1R9A RC3H1 ARHGEF11 MDM4 MAN1A1 DENND1B RALGPS2 NUCKS1 AHCTF1 DOK6 VPS45 POGZ NKAIN3 RNF115 GPC5 CUX1 SV2B GLI3 VAV3 ROBO1 PHACTR1 GRIA1 ENSA CBLN2 PLXNA2 COX20 PPP1R12B GPR137B MIA3 TRAF5 NEGR1 SAMD5 GPC6 NAV1 PPP2R5A ANO3 OPCML LINGO2 RABGAP1L RIT2 PLD5 POU2F1 FBXO17 ESRRG SNX27 COLGALT2 CDH9 AKT3 MPZL1 PCNX2 ATF6 SRGAP2 HS3ST2 KCNIP4 RPS6KC1 CDC42BPA GABPB2 TGFB2 BRINP2 TMEM232 GLUL RCOR3 CRB1 PLEKHA6 HNRNPU SLC14A1 KCNT2 RORA NOS1AP TNR LYST IQCJ-SCHIP1 ANKRD29 LYPLAL1 CDC73 KIF26B ATP8B2 BRINP3 ZNF124 GRID2 MARK1 TTC13 NFASC GALNT2 KCNH1 ARHGAP24 ATP1B1 GULP1 PDE8B OTUD7B PRPF3 LPGAT1 SDHC SPAG16 PRRC2C CEP350 PRKG1 LARGE1 CAMSAP2 PDZD2 STXBP5L RASAL2 SYT14 FMO5 PAMR1 COL24A1 NME7 PDE1A GPATCH2 XPR1 SYT2 CSMD1 CACNA1E KCNN3 CEP170 TNC PCDH11Y ATP2B4 TIPRL FAM78B ADGRV1 SMG7 NALF1 MGST3 C1orf21 CHRM3 ASTN1 CNIH3 DISP1 DAP3 DIAPH2 SYTL2 SUSD4 PFKFB2 ITPKB COQ8A COL5A3 ENAH RYR2 PBX1 RORB PDE4DIP DGKB KIRREL3 EDEM3 ROBO2 GATAD2B PPFIA4 DRC8 MTR LRRTM4 ILDR2 RAB4A CDH12 TARBP1 PGBD5 ADARB2 PIK3C2B NVL WDR26 DNM3 B3GALNT2 DCAF8 KIFAP3 DPP10 ABL2 COP1 PDE4D SDCCAG8 IPO9 RGS7 GON4L LRTM3 BCL9 FMN2 CDH8

Column: media-1.xlsx-Exc-gene
Genes (301): PRKG1 CNST SAMD5 LRRN2 SYTL2 B3GALNT2 KIF21B SGCG DHX9 GATAD2B NEGR1 GRIK1 RPRD2 TMEM232 ERO1B PLXNA4 DNM3 NVL ASH1L GPATCH2 RGS7 COPA GULP1 RC3H1 SRGAP2 PDE1C RABGAP1L GREM2 CACNA1E TTC6 ARHGEF2 AKT3 DNAH14 JPH4 ANGEL2 PLD5 KIFAP3 GDAP1 R3HDM2 LGALS8 CTNND2 SNX27 SFMBT2 COL24A1 COQ8A DOK6 PPP1R12B PTPRT NRXN3 CCBE1 RYR2 GRIA4 FBXO28 TOX3 PDZRN3 RORA FBXO17 SMYD3 VAV3 GPC6 PDE4DIP FMO5 DISP1 ADGRV1 KIRREL3 SDCCAG8 CSMD1 MLIP IPO9 PLCXD2 ILDR2 KCNIP4 AHCTF1 CSMD3 DLGAP1 PIP5K1A CEP350 CDH8 PDZD2 ATP1B1 NTN1 PHACTR1 PDE8B LRRTM4 KCNT2 ZFHX4 NMNAT2 SYT11 INPP4B MARK1 ATRNL1 KCTD3 LYST ABL2 TGFB2 SPAG16 EDEM3 ATP8B2 CEP170 TSHZ2 GRIA1 NKAIN2 IL1RAPL1 ADGRL3 PTK2 KAZN DCAF8 SFXN5 SUMF1 ZMAT4 PRRC2C ANO3 EXT1 CTNNA2 CHRM2 ZNF124 GALNT2 MEIKIN KCND2 HTR2C SMG7 TEX30 OTUD7B ATP2B4 ADAMTSL1 HNRNPU RO60 ATP2B1 SV2B NALF1 GPR137B LAMC1 POGZ SLC24A3 C1orf21 PPFIA2 HS6ST3 KHDC4 NTRK3 SYT14 HYCC1 PIK3C2B EPHA6 PRPF3 TIPRL SUCO PLEKHA6 KCNH5 CRB1 ODR4 SLC39A8 TOR1AIP2 ANKRD29 LUZP2 TBCE POLR3G LPGAT1 DENND1B GRM1 GRIP1 DRC8 RALGPS2 NME7 CDH12 MAPKAPK2 ESRRG DIAPH2 DGKH GLIS3 STXBP5L PPP2R5A FRMPD4 HEATR1 COX20 MDM4 ENAH DCAF6 PDE4D AFF3 ROBO1 RPS6KC1 ARHGEF11 INTS3 GPR161 CNTNAP2 COLGALT2 CRACD CDC42BPA TRIM46 SUSD4 KALRN MPZL1 GON4L BRINP2 VPS45 RASSF5 BRINP3 CD46 UCK2 ACBD6 ARHGEF28 CDC42SE1 LRTM3 DPYD CBLN2 LHFPL6 CDH10 ASTN1 NFASC LINGO2 ADAMTS3 ATF6 RAPGEF5 CELF3 FAM78B F5 PDE1A CAMK4 RIT2 MIA3 MAN1A1 ARID4B LYPLAL1 BTBD9 HS3ST2 PCNX2 EDIL3 DAP3 COP1 RPH3AL PSMD4 XPR1 ADARB2 CDH20 RCOR3 LAMA3 CCDC144A CUX2 CPNE8 PFKFB2 CNTN5 TDRD5 NBPF12 ACBD3 GPHRB CAMTA1 COL5A2 SWT1 RGS6 CDH13 PCDH11X PCDH11Y PBX1 ANTXR2 ZBTB41 POU2F1 PGBD5 PPFIA4 WDR26 OR2L3 CAMSAP2 MSI2 DCDC1 RORB DGKB RFTN1 TMEM132C CDC73 SIPA1L1 KCNH1 NOS1AP GNG4 CUX1 CHRM3 DLG2 DCC OPCML CNIH3 RAB3GAP2 CDH9 ENSA LYPD6B NFIA MGST3 TTC13 NAV1 USH2A MYRIP PLCH1 TENM2 TNR TRAF5 MTR LARGE1 PIGC RASAL2 RGL1 FMN2 KCNH8 IQCJ-SCHIP1 KDM5B

Column: media-1.xlsx-Inh-gene
Genes (115): CNIH3 SDCCAG8 NME7 NFASC WDR26 GALNT2 ACBD6 C1orf21 KCNH1 RYR2 PIP5K1A RC3H1 FAM89A NAV1 PIK3C2B AKT3 SRGAP2 RCOR3 ASTN1 EPRS1 MIA3 KIFAP3 TRAF5 RASAL2 SMG7 NMNAT2 NUCKS1 COLGALT2 NOS1AP DCC ASIC2 PDE7B MARK1 CDC42BPA TTC13 NSL1 PTPRM FMN2 KCNN3 RNF115 DNM3 DCAF6 LPGAT1 SLC8A1 COP1 TARBP1 ARHGEF11 TRIM67 PLXNA2 CDC42SE1 ASH1L ENSA ZNF385B RABGAP1L COX20 RALGPS2 RPS6KC1 GABPB2 AHCTF1 SYT14 CAMSAP2 LRRN2 ESRRG CACNA1E LAMC1 POGZ FAT3 POU2F1 ITPKB PPP1R12B RGS7 KIF26B DAP3 RGL1 LYST MGST3 VPS45 MDM4 SOX5 ATP1B1 SMYD3 ZNF496 CHRNA7 HNRNPU CRB1 PDE4DIP ABL2 ANGPTL1 ARID4B FMO5 PBX1 IPO9 SNX27 CEP170 PLD5 PRRC2C EDEM3 NCAM2 ERO1B DRC8 PLEKHA6 CHRM3 PCNX2 DISP1 SUSD4 ROBO2 RPRD2 GATAD2B FSTL5 GON4L GPATCH2 CDC73 IVNS1ABP KIRREL3 ENAH

Column: media-1.xlsx-Ast-gene
Genes (121): WDR26 CEP350 BCKDHB ANKS1B FRMD5 ARHGAP24 DACH1 OGFRL1 GLUL NALF1 ARHGAP5 ENPP5 PPP1R9A SESN3 ARHGEF11 C1orf21 SLC24A3 MOXD1 PLXDC2 BRINP3 DPP10 LRRC4C CRB1 SLC38A1 PRKCA LYST RAB4A ADARB2 RO60 GRIA4 ALDH1A1 CACNA2D3 FUT8 KCNN3 PBX1 CAMSAP2 KCNIP1 CALM1 GRM3 AKT3 ADAMTS17 NLGN1 DCAF8 EPB41 ASTN1 MSI2 NKAIN3 GUCY1A2 FMO5 PARD3B PTGDS RORA AUTS2 SMYD3 ACBD6 RHOBTB3 ATP1A2 RALYL FAT3 SYNE1 GFAP SLC8A1 RGCC UNC5D PMP2 ENAH AP3M2 GON4L LRTM1 GRID2 AGBL4 FMN2 DLC1 NPAS3 NUCKS1 DIO2 GALNT2 PPP2R5A TMOD2 ZNF98 ATP10B SORBS1 LYPLAL1 WIF1 TNC DPP6 PDZRN3 PLD5 DGKG EGF KANK1 LRRN2 LRMDA PLCL1 PCDH9 ARHGEF4 PACS1 PCED1B LSAMP ASH1L PAMR1 DNAH14 SLC7A11 PLEKHA6 PPFIA1 PBXIP1 WWOX PRRC2C ADCY2 ATP2B2 PLCB1 ESRRG SCD OTUD7B COLGALT2 TMEM132C BRINP2 CNIH3 NRXN1 HECW1 TGFB2

Column: media-3.xlsx-Inh-gene
Genes (1644): SLC35F3 TMOD1 KIF13A RGS17 JAM3 AGBL1 SH3D19 TRANK1 WIF1 PARM1 MAST4 PLXDC2 EFHD2 SEPTIN11 CRPPA ANKRD18A MTR LRIG1 TAOK3 BMERB1 TMPRSS11A DIP2C CERS6 MAN1A2 SLC7A8 DLGAP4 PDZD2 RASA1 SPIN1 INPP5F DNM3 EMID1 PPM1H EML1 CHCHD3 RAB3GAP1 PHYHIPL SLC24A4 FGD5 CLDN12 ASXL3 PPFIBP1 MCU PCDH11Y DOK6 EPHA6 SERPINI1 ATP2B2 GNG2 CLEC2L LHX6 RNF2 TMEM232 PXDN NQO2 OSBPL3 KIAA1958 FUT9 AGPAT4 BBX VWC2 KCNMB2 ALCAM MTCL1 SYT1 CNTNAP2 MYRFL TTC7A SLC3A2 PDE1C ADAMTS2 AMMECR1 PTK2B OXR1 ATOSA MICU1 AKT3 COG5 TOX PTPN4 ITGB5 PAN3 NFASC GRM1 PDZRN3 CREB5 DPP10 SLC22A23 SLC25A42 NR3C1 ADGRG6 ST8SIA1 ADRA1B PTPRS RTN3 ST3GAL1 ARHGAP20 FAT1 FNBP1L LANCL1 WSCD1 DLG5 SRGAP1 CAMK2A COL24A1 MAPK10 MAML3 ADCY2 CTBP2 TASOR2 TENM3 DIP2B SBF2 RASGRF2 GALNT18 LRRFIP2 DCN HMGCS1 RNF152 SLC35D4 PRKCB HMBOX1 SH3KBP1 FBLN7 PTCHD4 DOCK4 SLC35F1 NFIC PLS3 EFNA5 PLAGL1 TANC1 FRMD5 PBX3 ELL2 PDE1A EPB41L4A SLC8A1 FAM168A PAWR CACNA2D2 LRRC39 COL6A1 HFM1 SH3GL3 CA2 ZNRF1 CACNA1B RPH3AL SPRED1 PLEKHH2 ARFGEF3 DNER MKX HIVEP3 OLFM1 GRIP2 THRB TMTC1 ANKRD28 BARD1 FMNL3 ARID5B EMB PITPNC1 SEMA3C MYCBP2 TSHZ3 BCL2 TMEM178B XKR6 RAB6A TWSG1 DUSP10 MAGI2 ETS1 OSBPL6 CNKSR2 CCNH TCF4 SGCD GRIA1 SPARCL1 STAMBPL1 CACNB4 RPH3A ANTXR1 ADGRB1 RIPOR2 CTNNAL1 B3GAT2 GABRA2 MRPS22 IL12RB2 ITGAV CTDSPL PDE8B PIK3R1 FXYD7 LPGAT1 CDH4 MAP1B FAM20A CDH12 HPCAL1 DAB1 EPRS1 SLC4A4 SAMD5 CDH6 ADAM22 EML6 TRPM2 TACC2 RFTN1 DLC1 CLSTN3 TIMP3 MAN1A1 MPPED1 PLCXD3 CPNE2 CNTN6 DOCK3 DNAH6 ADGRL2 SUPT3H PTPRJ GLCE MAML2 SFRP4 SSBP2 FRMPD4 MAP3K5 SH3RF1 FBN1 LIMCH1 POU6F1 MYBPC1 TMEM150C SOX6 CACNA1C SYTL5 CDH2 ZNF804B GABRB2 XKR4 LGMN LUZP1 DRC4 COBL CRYBG3 SYCP2 SGSM1 CACNG3 NR2F1 TRPC6 UST TMEM132C NPHP4 FLRT2 PLXNA4 PPP4R4 PARD3 AKAP7 PLXNC1 RIMS1 LRRC8B DTNA MRE11 CUX1 SESN3 PLCH1 SEMA6D C1orf21 GALNT11 NYAP2 APBA1 ZCWPW2 GNAI1 ZNF507 PHACTR1 EDNRA AUTS2 SPHKAP KCNMB4 BRINP2 ABL2 BMP6 NXPH1 MTUS1 NPAS1 FSTL5 GREM2 B3GAT1 ARHGAP24 FAM81A OPHN1 AHCYL2 CHRNA7 TENM4 USP3 DESI2 NCKAP5L CADM2 IGFBP5 GPR149 ELN DMD LRTM1 TMEM131L CLMP FANCL SLC6A1 ARHGAP28 ADAMTS17 GTF2IRD1 RBMS1 LRRFIP1 RTN4RL1 KCNH7 EXOC4 KIAA0319 CCDC85A POU2F1 SLC1A1 USP43 SEMA4B PEX5L CA3 RASSF3 CA8 DCHS2 NCOA2 ENTPD3 HIVEP1 CAMK2N1 NACC2 OSBPL8 GALNT2 SYT17 RIMBP2 IGF1 RSPO3 CA13 AKAP6 RFX4 CEP112 AMPH CTNND2 OCA2 NIN DPY19L1 ZNF423 RAB31 CUX2 PBX1 NTRK3 SLC6A11 FRMD4A MT-CO2 VSTM2A SCUBE2 RASAL2 MDGA2 CDKAL1 ABTB3 GABBR2 GABRA4 CCDC91 PDGFC GNAQ SYT2 MAP6 CLNK RAB37 PLOD2 POGZ SEC14L1 SRSF7 PTPRK FMN1 DNAH14 NRGN PALD1 NCAM2 EYS ZNF827 TSPAN5 GPC6 MAN1C1 CNTNAP1 EPHB6 RYR1 ANKRD30B PLXNA2 ANOS1 TAFA2 PIP5K1B PPP1R16B SGMS1 ADGRL3 STAT4 SORL1 KIAA1217 HTR1E ARHGAP15 ABI1 TAFA5 RAPGEF6 ARHGAP6 CNTN5 STAT5B PCDH15 SSH2 CTXND1 MED12L SRRM4 WAPL EPB41L2 UBASH3B SLC44A5 RAB3IP ESRRG NR3C2 SLCO3A1 DOCK2 SFXN5 TBC1D1 PARD3B B4GALT6 SNAP25 PAK5 PROM1 MYT1 NDUFB9 EFEMP1 ITGA9 IGF2R BACH2 FREM2 LIMS1 DCLK1 RAD18 SIAH3 GPRIN3 KCNIP4 TMEM178A RPP38 SDK2 ATP8A2 TRPC5 COL21A1 MGAT5B GULP1 CPLX2 GRM8 CLN5 ELMO1 TMTC2 SORBS1 CHST11 BAZ2B ANGPT1 ARPP21 TTC3 MACROD2 TMEM65 SERINC5 FOXO1 SEZ6 NDST3 NUP214 TCERG1L PACRG ANKRD55 MBOAT2 EYA2 CSMD2 MKNK1 CNR1 GALNT17 ACACA ELAPOR2 RAB11A ADAM33 SPECC1 PPFIA2 B3GLCT DGKI PLCL2 SOBP GPC5 CORO2B EEPD1 NPY1R RASGRF1 COLGALT2 RUNX2 CRACDL METAP1D DENND1B SLC36A1 ANKS1A KCNJ3 WASF1 CCNG2 RASGEF1B CLASP2 TNFRSF21 INSYN2B PRICKLE1 SNTG1 GSE1 EML5 ADD3 CRY1 LRP1B STXBP5L UNC5C CHST15 KHDRBS2 MSRA SMYD3 RHOBTB3 CCSER1 KCNB2 TNK2 DGKH NRXN2 OCIAD2 GLIS1 GALNT14 RNF180 CNTLN HCN1 GRM7 ZNF528 RAP2A GRIA4 LIN7A GOLIM4 LRRTM4 STIM1 CAMTA1 SLCO5A1 VWDE BRINP1 CDK14 IGSF11 KAT2B LHFPL6 KCNJ6 GAD2 SVEP1 CFLAR PHACTR2 SAMD12 ZUP1 PHF14 DCUN1D4 SSX2IP QKI CACNA1D ADAM23 DPF3 TNS3 CFAP46 NALCN N4BP2L1 FBXL7 NKAIN1 TMEM87A RGS5 ASIC2 CFAP20DC ACTL6B CACNA2D3 CDON ADGRB3 ENOX2 C3orf70 KCNK10 SND1 PROX1 LRRTM3 NPNT IGSF9B ZNF385D NPTXR TSPAN7 SUMF1 COL4A2 ASCC3 ME3 PRKAG2 TCHP ZEB1 DOCK11 ENAH BACH1 SYN2 GALNT13 WWP1 SIPA1L2 SH3PXD2A KIAA0930 TAFA1 EEF2K SEMA5A SGCZ RORA ZNF704 NFIX SMOC2 ZNF385B ICA1 HTR7 MGAT5 NMNAT2 PTPRO NHSL2 SVIL SMOC1 PRPSAP2 RANBP17 NTRK2 EPB41 GLCCI1 FXYD6 RNF150 NDST4 ANKRD6 TSBP1 GDPD5 KLF5 NECAB1 PRR16 ZBTB20 PRSS23 PIPOX NAAA SFMBT2 ADARB2 THSD7B FARP1 TRPC1 KLHL32 ATP1A1 R3HDM1 VSNL1 NTN4 UBE2D2 MMP16 UGP2 APBB2 CCDC7 HLF KCNIP1 ADCY1 RMDN1 RGL1 MAP2 JAK1 SHISA6 ANK3 MRPL19 MBP TACR1 PRPSAP1 ADAMTS12 KCNK2 MAGI3 PRKAR2B MYO16 DYNC1I1 IVD TMEFF2 STK32C COL4A1 LOXHD1 PKP2 CPVL PRKN MANBA GALNT16 CPED1 PDGFD LHFPL3 SPATS2L MTUS2 ZPBP ANKLE2 CEMIP2 GRIK2 TNKS LAMA3 TIAM1 FAM184B NLGN4Y PCMTD2 RASSF8 HS3ST5 IL1RAPL2 KIF26B SRGAP3 NAALAD2 CHRM3 AJAP1 GRIN2A AAK1 ECM1 AHI1 NELL2 KCNH1 ZNF609 PLCB4 AKAP13 KCNT1 FASTKD1 GABRG3 ROR1 SCN9A POU6F2 DOCK10 VIP HDAC9 RIN3 CACNA1G PALM2AKAP2 GRID1 EPHA7 SH3RF3 SMAD1 LSAMP DCC STX3 BTBD3 CACNA1E DLG1 DIAPH2 NRG3 EXT1 FAM89A CPE DOK5 DGKE ARFGAP3 CELF1 C11orf58 SSH1 NXN MIPOL1 TMEM51 ZDHHC14 KIRREL3 ALDH1L2 GLRA2 SUSD4 HIVEP2 JMJD1C VSTM2L RALYL GPI SLIT3 IVNS1ABP SYN3 IL1RAPL1 OLFM3 ATP10D ITSN1 TOX2 NRCAM PDE7B CDH9 SLC16A7 MYO18A ETV6 CPNE8 MADD MCTP2 CCT4 TMEM63C MEGF11 LMO7 DECR1 PCDH17 ABCA12 PPIP5K2 NECTIN3 CAMK1D PDE9A FAM78B MGAT4C WDSUB1 GRM4 PKD2 PLPP4 LDB2 PCLO ASTN2 SEMA6A PTH2R ACTN2 TAC1 WWC1 ACTN1 ERBB4 CNTNAP3 WIPF3 LYPD6 PDZRN4 STK17A IQSEC1 PTPRD KCND2 ANO4 AK5 ARNT2 PLEKHA5 HGF NFIA LRFN5 MAN2A1 ANK2 TEX2 CABP1 STS USP45 GSAP FAM222A CNTN4 ROCK2 TRHDE LRRC4C MAP2K6 BICC1 GRIK4 MTSS1 TUSC3 LTBP1 HTR4 CHRNA2 FSTL4 UNC5D PGK1 JAZF1 RNF144B KCNMA1 CAV3 MYO1D UNC13C CDHR3 DGKB ARHGEF10L TEAD1 TRMT9B ANO2 RUNX1T1 PTPRR TTLL11 CNTNAP3B CSMD1 CDR2 CADPS PDE4D AGAP1 FGF1 PPARGC1A SASH1 MYO1B ARHGAP12 TENM1 PDE3A RIMS2 PRTG ARHGAP5 DOCK9 PCMTD1 UNC5B BRINP3 MLXIPL KCTD8 SLC4A10 FAM153A GRK4 AMOTL1 PDE8A MICAL2 IQGAP2 EPHA4 DIPK2A REEP1 ENOX1 KCNH5 PKNOX2 WWOX NHS GNAL HTR2C OSBPL1A DNMT3A ME1 TRIM36 SYT9 SCLT1 AFAP1 MICU3 ABCA1 DLGAP2 PAM KCND3 SLC35F4 TBL1XR1 SDK1 AP1S2 SHC3 GAD1 MEF2C SIDT1 NRXN3 GALNTL6 GRK3 SULF1 PRKCQ IGSF3 PLCH2 BCL11A PRKD1 PLEKHA1 COL16A1 DDX5 ZMAT4 AFF1 DLGAP1 GDA NAV3 SETD7 CPLX1 EXOC6B FOCAD ARAP2 KMO HS6ST3 ADARB1 NPAS3 CA1 CHD7 HECW1 FZD3 QRFPR RTL9 PPP2R2B GRIK1 PCDH9 NKAIN2 ENTREP2 GREB1 ADAMTS6 WLS SEZ6L NAALADL2 BMPER PPP1R13B PKP4 PRKG2 HAPLN1 KDM6A RBFOX1 ZNF462 DDR2 RERE DNAH7 ABTB2 WSCD2 VPS13B SCN3A SHTN1 NELL1 CIT SLC7A14 PCDH19 AGBL4 FBN2 SYNPR PDS5B MGLL PTPRM PSG8 ERC1 GRIN2B RCAN2 MAMLD1 ELFN1 DCLK2 FHIT TSHZ1 RGS6 HEG1 CRHBP TRIO ARHGAP29 PREX2 ST3GAL6 ZBTB16 RIF1 ROR2 PRELID2 TGFBR3 RPS6KA3 TRPM3 ERBIN PLEKHA6 L3MBTL4 SKAP2 PPIA MCUB KCTD16 NFIB SLC41A2 GRID2 PITPNM3 UTRN CYTH3 UBAP2 GTPBP10 CHSY3 ZNF804A NOTCH2 FNBP1 RIN2 FRMD3 PDGFRA COL25A1 MPPED2 HS3ST3A1 CALN1 ZHX2 COBLL1 NT5DC3 LARGE1 LYPD6B PDLIM5 GABRB1 NPAS2 ADAMTSL3 NLGN4X NREP ST6GALNAC3 SYNE1 ATXN1 ARHGAP18 LUZP2 RAPGEF4 CDH11 TSPOAP1 COL5A2 ATXN7L1 ILDR2 ATRNL1 NXPH2 DGKD CTNNA2 ANKS1B FRMPD3 MGAT4A GRIN3A ASAP1 VSTM2B EPHA3 ANKRD36 USP31 PRKCE NCALD SATB1 CDC42BPA PCSK5 JAM2 RBMS3 COL15A1 CSMD3 COL19A1 ADCY8 HS3ST1 EPS8 PRDM1 DEPTOR KLHL5 GRIA3 NBAS RGS8 NINL CHRM2 RAB40B ANKRD50 KLHL29 ALDH5A1 CADM1 MYRIP DPYSL5 TSHZ2 VOPP1 MGST1 EPHB2 VWC2L TSPAN9 ATP2B1 ITPR1 BCKDHB CACNA1A OPRD1 MYT1L SORCS2 CEMIP CDH23 ATG7 ST8SIA4 FRY HADHA SLC4A7 RRAS2 ETV1 PDE4B HNMT SEL1L3 RNASET2 RIOK3 LRRN1 PTPRU LDLRAD4 ZNF618 ITPR2 GNAS TULP4 BAIAP2 SST PTPN13 CNTNAP5 ZFYVE28 CBLB IGSF21 ZNF292 SORCS3 TCF12 ESYT2 SETBP1 PLCB1 TAC3 PHKB ST6GALNAC5 ANKH LRP8 RALGAPA2 NTM PRKG1 SLC22A3 NRSN1 MPP7 CASK ABCA10 VAV2 HUNK HOMER2 SIK3 GUCY1A1 PMEPA1 PPP2R2C GRAMD1B MCC KALRN IGF2BP3 FGF9 SGK1 SLITRK2 STARD13 CELF4 KCNC2 CRTAC1 KIT ASIC4 NIPAL2 DGKG GNG4 TNR PHACTR3 ZSWIM6 CSGALNACT1 LRP5 MKRN3 CDH20 GPHN GABRG2 TP53I11 EPHB1 TRPC4 KCNN2 PRMT8 HECW2 PCP4 ERC2 INPP4B FLT3 ST8SIA5 PAG1 FMN2 CLEC16A HIF3A SH3BGRL TMEM132D P2RY14 KCNT2 SV2C TCEA1 ARHGAP10 SLIT1 RNF24 ANKRD36C PCDH7 TRPC3 SYNDIG1 DSCAML1 LRCH1 ZNF536 GAS7 GAP43 TTC39B PELI2 SLC25A48 NEGR1 ITGB8 BICD1 DENND2A SORT1 TRPS1 AFF3 PIGN EDIL3 PLCL1 FIGN ANKRD36B PRKCA CRIM1 GRIA2 SLC9A2 TPST1 OPCML CDK6 EGFR RELN GALNT7 SHANK2 MLLT3 CDC14B ANO1 GNAO1 PFKFB3 SPON1 NCK2 GAB2 PLCE1 RYR2 FAR2 WWP2 EXOC6 ABCC1 NLGN1 LPAR1 EPB41L3 SAT1 ABCB5 SLC18B1 ADRA1A CABLES1 ARHGEF3 AFDN PREP SNED1 MYO5B MAGI1 MBD5 CLVS2 PPARG SOX13 PID1 NAV1 SNCA HPSE2 SLC27A6 FUT8 CNTN3 C8orf34 SLC9A9 FGF13 NOS1AP CHST1 SMARCA2 CMTM8 MITF RBPJ PNPLA7 REV3L ARHGAP42 PLS1 NRG1 CHRD CCK ARHGAP21 WDPCP DISC1 DLGAP3 FAT4 CLSTN2 PROS1 CDH13 RERG EPHA10 FRAS1 FEZ2 MCTP1 GBE1 KAZN RGS12 THSD7A HTRA1 GAB1 KIAA1549L COL12A1 PPP1R1C LINC02798 GRIP1 ARHGEF28 RYR3 CDH10 SLC2A13 TMEM132B NOVA1 NIPAL3 FAT3 PARP8 CACNA2D1 RSPO2 LRRC3B FRMD4B HEATR5A STXBP5 OSBPL9 SCN1A NOL4 LRFN2 PDE4DIP NCOA1 BCO2 HIPK2 PIEZO2 CACNB2 BMPR1A DNAJC6 NTNG1 CDH8 NRP1 FOXN3 MROH1 NAV2 NRIP1 FGFR2 MKRN2OS PPP4R1 SLC39A11 CYRIA SPOCK3 PTPRF ANKRD29 MSI2 PAPPA NRXN1 SLC8A3 ANKRD26 NR6A1 THSD4 GFRA2 ARHGAP26 KNDC1 RXRA LRRN3 NEO1 ZEB2 LINGO2 GPR158 SORCS1 CAMK2D ALK N4BP2 GSG1L KCNN3 SLC24A3 PPP3CA AHR KLHL13 POLR3G PLD5 ATP11C FAM13C GABRA1 CYRIB OSTM1 CARMIL1 SORBS2 SNRK KIRREL1 TBC1D4 IL1RAP PCSK6 PGBD5 SPOCK1 STARD9 MAPK4 FMNL2 CRB1 SLC60A2 DPYD ACSL6 TRIM67 PLXDC1 ITGA8 REPS2 SYT16 TNIK ANK1 CLIP4 STK32B PCBP3 RPS6KA2 SYBU RARB MB21D2 NOS1 KCNS3 FAM135B SHISA8 HIP1 BCL11B LYRM2 DLG2 NCOR2 EYA4 CTNNA3 NMT2 DSCAM ABI3BP VIPR2 CHL1 ROBO2 SPATA6L KANK1 TENT2 CFAP161 SERPINB9 SERGEF IL3RA OTOF PTPRT RFX2 SHISA9 STXBP6 TOX3 MID1 HDAC4 ADAMTS19 GHR EFR3B AFF2 FREM1 TGFB2 GPR176 STRBP DEUP1 CPQ ARX NETO1 NCKAP5 SAMD4A ANKRD30BL ARHGAP31 CDH18 NEDD4L PTPRG PAPOLA PACSIN2 UBE2E2 ATP8A1 ARL15 RUNDC3B REPS1 FAM110B CLVS1 CPNE5 VAV3 CHD3 KCNQ3 ALDH1A2 NEBL CYFIP1 CTTNBP2 ATP2B4 GPR137C PCDH11X NRIP3 SOX5 POSTN KCNK1 TNRC6B PTPRB SLC24A2 RAB3C GREB1L DRP2 GRIK3 MME RIT2 FGF12 HECTD2 DENND4A NALF1 ROBO1 CAMK4 EOGT TTC39C PTPRE KCNQ5 ARHGAP22 TRIM9 TENM2 PDE10A EPHA5 RAP1GAP2 FGF14 PDE3B SIPA1L1 TTLL7 FHOD3 HYDIN TLN2 GNG12 CC2D2B FGD4 ARHGAP32 PTPN2 MYH11 SYT10 APP CXCL14 SLC26A4 HBP1 KIFC3 PRICKLE2 BASP1 ELAVL2 KCNC1 SPTB DISP3 IMMP2L MAP7 ST6GAL2 TSPAN18 NCAM1 CNNM2 RAPGEF5 KATNAL2 PPM1E HS6ST2 LPP CRH ATP6V0A2 ELOVL2 SNCAIP CCBE1 PTPRZ1 NWD2 DAPK1 PKNOX1 ADAM12 XYLT1 KCTD1 PRKAA2 LDLRAD3 NETO2 CALB2 C2orf80 RALGPS2 ARHGEF10 NKAIN3 CNTNAP4 KLF12 NBEA TAFA4 HRH2 SEC14L5 ASTN1 KIZ ZFAND3 ANKFN1 DYNC1I2 SLIT2 CDC42EP3 COL11A1 ASPH LRRC7 MARK1 WSB2 PAPSS1 CDH7 NPR3 RBFOX3 CRACD PCSK2 CHST9 GMCL1 ZFPM2 HSPA12A BAALC RGS7 GRM5 TNRC6A TMEM108 ARID1B FMO5 APLP2 DENND2B RAPH1 PLPPR1 GUCY1B1 MAF OSBPL10 ERAP1 DPP6 SHISAL1 RPS6KA5 JARID2 IQCJ-SCHIP1 ANKRD33B TTC28 KHDRBS3 ELMOD1 SCAMP5

Column: media-3.xlsx-Ast-gene
Genes (984): ERBB4 PHYHIPL NPL GNG7 MAN1C1 SLC1A2 HECW2 RO60 NACC2 RASGRF1 CTIF LARGE1 ACSS3 ETFA EFHD1 ADGRL2 GJA1 LYN POU2F1 ADAMTS9 CNTFR SORBS1 CACNA1C ENOSF1 CC2D2A FYN IRAG1 CDHR3 CLEC16A MAPK10 SYCP3 SDHC EEF2K PTGDS JUND CACNA2D3 CEP350 SORCS2 LRRC7 DLGAP1 SMARCA2 SCN2A SCD5 HMGN3 OXR1 KHDRBS2 FNTB NLGN4X PON2 RIPK2 DTNA KLHL7 KIF1B PREX2 GPD2 HS6ST3 KLHL20 KHDRBS3 CNKSR2 ECHDC2 MTMR10 CORO2B RFX3 EPM2A AK3 CDH12 RANBP17 SLC25A48 MAP2 SASH1 CPEB3 GLRX CEP70 MED13L VAV3 NCAM2 KCNH1 STIMATE CAMK2G ZNF423 RPRD2 MYO10 GLI2 ANKDD1A CACNA2D1 TSPAN7 CLU DAAM2 LIMS1 SRGAP3 GAREM1 SEMA6A GRIN2B GALNT2 MAML2 R3HDM1 MOK JARID2 NPAS3 PHKA1 UBE2E1 AQP4 RFLNA EPHB1 YAP1 GNA14 MAPT DENND1B PTPRG NADK2 ARHGEF12 DGKB LGR6 ADARB2 CAAP1 PTCH1 PDK4 FMN2 NRXN1 NWD1 SLC24A4 TMEM132B TMEM178B JUNB JAKMIP2 LTBP1 WIF1 DIXDC1 RIMS2 TANC2 SMURF2 MTUS2 FRMPD4 FGF14 TAFA2 NEK1 STAT3 HS3ST3A1 RFX2 ARL15 FBXL7 SLCO1C1 PDZRN3 HECTD2 PRKCB ATP6V0A1 L3MBTL4 FNDC3B BCLAF1 HPSE2 SAMD12 TMTC1 ZBTB20 GPM6B SHANK2 HES4 SFXN4 GRIK4 PCDH9 STMP1 CFAP47 VCAN SLC27A1 MAP1B HSPB8 WWOX DGKI LRRC4C PLEKHA6 ANO8 KCNIP1 ARHGEF11 USH1C ATG7 GPC4 CECR2 PGM1 FAM13A TMEM108 ASTN1 ASIC2 HS3ST5 IP6K2 CDON GRID2 CBR4 FAM171B PLCE1 GPC6 NCKAP5 C1QTNF7 BCL2L14 THADA PRICKLE2 JUN SLC15A2 DARS1 NEO1 KCNH7 PDE4DIP GASK1A SLC39A11 STOX1 RABGAP1L SMAD9 CSPG5 PDE7B ERC2 VPS26C NID1 GRIN2C SHROOM3 MYO1E SYT1 ASAP2 DISP3 EIF1 KCNQ5 NKAIN2 LRRN3 CEP85L EYA2 TRMT11 CHSY1 SH3GL3 DOCK5 MYO5A RNF182 TPCN1 MAN1A1 PSD3 WDPCP PCDH10 STRADA USP54 CD38 TPD52L1 TTLL7 CDC14A PRPSAP2 ATP10B UBA5 NOVA1 HIP1R FGF12 HTRA1 PHACTR3 LRP1B TAOK1 RALYL PDGFRB BRINP3 CHST1 TBL1XR1 P2RY14 CCDC18 LSAMP TRIM9 SORBS2 PTPRD TTC28 STRADB FRMD4A APBA2 CSMD1 GANC ARHGEF4 GALNTL6 ZNF592 EYS PHACTR1 MYT1L ATRNL1 CACNA1A ATP13A4 DDIT4 BICD1 FAXDC2 LYPLAL1 MAK ADGRL3 APOE SCD FGGY SYCP2 GRM5 KLF12 EGFR SEMA5A RASAL2 CDC14B RHOJ SLC38A1 DLGAP2 PHF21B CMC1 NPRL3 PDE3B TCF12 STK17A RIC1 ANOS1 POFUT3 CTNNA2 SFXN5 ETV5 ALDH1A1 CCDC92 GPCPD1 CSGALNACT1 EYA1 THRB RREB1 RGCC PDE3A CRADD NHSL1 ATP2B2 SLC24A3 PLD5 ENTPD1 FAT3 PTPN14 DPYSL3 NHERF1 FLRT2 ZNF98 SLC7A11 BCKDHB SPATA6 MDGA2 CYP4V2 CHST9 GPC5 DCUN1D4 DCLK1 GLIS3 B3GALNT2 GABBR2 UBE2E2 RBFOX3 SEMA3A TTC19 PSMA3 TTC3 ENOX1 SNCAIP GLI3 ITPKB BBS9 NFATC3 DMD SYTL4 PIK3R1 MSANTD4 MROH7 PITPNC1 GRIA1 SDC2 RFX4 AKAP19 TAFA1 LRMDA ANK3 PCDH17 NCAM1 CACHD1 JMJD1C BTAF1 DSCAM PPP1R9A KIAA1755 SLC9A7 FHIT RNF19A KCTD16 RBMS2 RAD51B MYCBP2 COL5A3 ME1 SOX5 NEGR1 PPFIA2 ENAH PLCL1 TGFB2 ARHGEF10L TBC1D15 ADCY2 EPS15L1 ERI3 NMD3 RGS6 TENM4 DNAH7 RPLP1 ATP1A2 PRDM16 CERS6 USP3 BCAR3 GRIA4 NUP210L MACF1 GSN GNAQ HCN1 PEX14 ADHFE1 HES5 ARHGAP32 ELN STK3 DAPK1 MEF2C POU3F2 LRRTM4 INSYN2A ADGRV1 RELL1 LINGO2 CDC42BPA OPHN1 PARP1 PACS1 DNMT3A GRAMD1C RNF220 ANXA4 IFT172 ATG10 SUCLG2 PDE4B MICALL2 ACACB GRAMD2B CADPS DPYSL2 KLKB1 KDM1A NT5C2 CALN1 DGKZ PLEKHG1 SLC7A2 DENND2B ATP13A5 PCSK5 ABCB7 SPATC1 IQCJ-SCHIP1 MEIS1 DDAH1 CDH4 PRKCQ CRB1 KATNAL2 TRPS1 MYLK MLH3 GALNT17 MAPK4 PTPRT LPAR1 ASH1L FAM219A SQSTM1 NRXN3 DPF3 ARMH1 CST3 SLC16A9 SH3BP2 PLOD2 ATP9A RORB SSBP1 CLDN10 TRAPPC9 FAM151A MYRIP WBP1L STARD13 PLPP1 ZFAND6 FMO5 DCLK2 ZHX2 PAPLN SLC35D4 PLSCR4 ZNF385B CACNA1B RALGAPA2 ACP6 COL23A1 TOX SIPA1L1 ADAMTS17 SLC14A1 NEXMIF GRM3 SPECC1 ARPP21 UNC79 GRIK2 CELF2 ANK2 CHRM3 BCAT2 CIBAR1 SERPINI2 NT5DC1 ZNF704 ZSWIM5 AP3B1 ATXN7L1 LRRC37A3 MTUS1 CACNB4 RASL12 FAM227B GRIN2A RAPGEF2 RPS6KA2 VPS35L LSS NBEA CLYBL TMLHE OGFOD1 EXT1 CNTNAP5 DHRSX PDE4D ID3 PRRX1 BMPR1A XKR4 KCND2 ATP8A1 PSMG4 SPRED2 LHFPL6 ABLIM1 HEPH GABRB3 FOXO1 CDH20 GARNL3 SHOC1 SNED1 ATL2 NUCKS1 ZFAND5 SLC1A4 AASS PTPRN2 CCND3 WWC1 GNPTG SLC9A9 EFCAB13 OSGIN2 UGP2 CTNND2 CHST11 MLLT3 CRIM1 RUFY3 TMOD2 PLCB1 DHRS3 RYR1 EEPD1 SLMAP DGKG TNR PRR5 SLC25A29 FNBP1 SPRED1 RYR2 DENND2A DGLUCY PARD3 IGDCC3 ENTREP1 HDAC4 DTNBP1 SUGCT CNTN5 RNF43 NALF1 APCDD1 VWCE ALDH1L1 LCNL1 SHISA9 KCNIP4 AGBL4 HDAC9 KIRREL3 TCF7L2 HOMER1 MSRA LDB2 ADGRB3 NRP1 RGS20 COLGALT2 NKAIN3 RGS12 GAN ABTB2 IFI16 ITM2C DCUN1D1 C1GALT1 C1orf21 PPP2R2C FOS ZNRF3 RHBDL2 LDLRAD4 TJP2 NCOA2 SLC6A11 GUCY1A1 PBX1 HIF3A MTCH2 FRMD5 GPAM HERC1 ITSN1 MAML3 HIBCH ALK FAM107A SEZ6L RNF38 SRPX2 ANKS1B PDSS2 TYW1 INPP1 CHSY3 RBFOX1 OAF CKB SLC25A13 DKK3 SLC25A18 DPP6 EHMT1 POC1B KCNQ3 TMSB4X RYR3 PRKCA ALCAM NAV1 MEIKIN SPPL2B CALM1 NEDD4L SLC4A10 GFAP TRIO LRRC3B TECR EAF2 PIK3C2B STK33 AFF3 GPM6A SUN1 MIA2 GUCY1A2 CHD9 PDGFC MEIS2 TBC1D10A IGFBP5 LRP4 MERTK IRF2 WDR11 TLR4 TMEM132D DOCK1 SLC35F1 GRIA2 SFMBT2 SSBP2 CTBP2 CC2D2B RAPGEF3 AMZ2 ESRRG KIAA1217 TTYH2 CACNA1E PCED1B MCF2L2 ITGA9 RASSF4 TIMP3 RBMS3 IDH3A OLFM2 CCSER1 GRM8 FRMPD2 OSBPL6 SPTBN1 DLC1 IGSF11 CAMK1D STXBP5L ZFP36L1 MGAT5 KIF5C NUMB CCDC14 IL1RAPL1 SHISA6 TENM3 ATF7 TOM1L2 ASPH CARMIL1 ZBTB7C OGFRL1 FN1 IL3RA ARAP2 MGMT SCMH1 SLC6A1 ASB3 KSR2 PLEKHA5 ROR1 EFR3A TET1 ROBO2 KCTD8 SMYD3 SNAP25 NDRG2 CDH18 AKT2 DPH6 RAB11FIP4 STX8 EXOC6B CHRDL1 SPARCL1 ZSWIM7 DOK5 SCGB2B2 SH3PXD2B ATXN1 ELOVL2 SH3RF1 PRPSAP1 PELI2 CTNNA3 GMPR SEM1 ABCD2 RAB4A C2orf72 HDDC2 PHLPP1 DST CNIH3 NBPF26 TRAK1 ITGA7 SPON1 RGS9 LMO2 NTM ITGB4 XRRA1 PARD3B TNIK NTRK2 AUTS2 IQCK DAB1 NAV3 SEPTIN7 CNTNAP2 FNBP4 PPP2R2B HIP1 ARHGAP24 ABCC4 TCF7L1 ACSS1 EGLN3 ZFYVE21 HSP90AA1 TMEM14B KAZN DPP10 ID4 ZBTB41 AHCYL2 PPP2R5A LGR4 BRINP2 SNTG1 MFGE8 ANKFN1 AKAP12 CNTN1 CFDP1 H3-3B EFEMP1 CEMIP PLEKHA7 TMEM132C KIF6 ID2 TNC RBMX UNC5D DLG2 PACSIN2 RHBDL3 VEGFA DMGDH ANKRD28 PRKD1 FAM184A REPS1 MCC AKAP7 ROBO1 ST6GALNAC3 RHOBTB3 ANKRD44 PTN P4HA1 PPP3CC ST3GAL4 KCNN2 ACSL6 PAX6 PTPRK ARHGAP5 RERG FGFR2 ARHGAP8 LRFN5 AFF1 ZSCAN5A GLUL SLC39A12 APP ANTXR1 CNTN4 BOC LAMA1 SEL1L3 KCNN3 NINL EMID1 RORA GSE1 CEP112 NRG1 PROCR TRPM3 ENC1 NAV2 DYNC1I1 BMPR1B PLXDC2 PGCKA1 BICC1 CABLES1 OSBPL11 FAM171A1 DIO2 NTNG2 DNAH14 HIVEP3 ATP2C1 AADAT GFPT2 SAMD4A CHKA ACSBG1 RANBP3L TMTC2 NELL2 C1orf52 PRKG1 GRK3 SGCD PAAF1 ROBO3 TRMT9B ANGPTL4 LRIG1 ATP2B1 GNAO1 ACOT11 CSMD3 RIMS1 CACNB2 CADM1 PPFIA1 MSI2 EPHA6 BTD ADGRA3 PMP2 SLC4A4 ACSL3 ATP8A2 RGS7 RGR CYP2J2 MAGI1 ANGPT1 AKAP6 BORCS5 NLGN1 FSIP2 SGCZ AMER2 LUZP2 TOGARAM2 GRIP1 CCDC88A DOCK7 SNTB1 GRM7 UBE3A PPP2R1B PAMR1 ZMIZ1 PFKFB2 PPM1E NKTR NGLY1 PTPN9 PFKP LRRC1 GRID1 LIMCH1 SLC1A3 GABRA2 NAA11 ARHGEF10 UNC5C DSCAML1 FUT8 CDH23 OPCML WDR49 ETFDH SEMA4A TMEM164 DACH1 KANK1 SYNE1 ZNF609 KCNE4 SLC8A1 PCLO LMNTD1 MMD2 TNK2 ADORA2B NECTIN3
